Gene lists read by software from the paper's tables and supplementary files (Rummagene). Names were converted to human gene symbols, whatever the organism studied; row order is not kept.

Genes (42): DNAAF3, CASQ2, DTNA, CALR3, ACVR2B, ANKRD1, ACTN2, BRAF, CTNNA3, DES, CRELD1, AGK, CDH2, EYA4, DSG2, CSRP3, CALM1, CBL, ANO5, CALM3, DSC2, CACNA1C, ANK2, BAG3, ACTC1, CRYAB, CAV3, EMD, DYSF, ALPK3, DNAAF1, CACNA2D1, ACTA1, DMPK, DPP6, DMD, DSP, AKAP9, CALM2, CACNB2, CMYA5, ACADVL
Column: Table1.DOCX-0-ABCC9
Caption: Click here for additional data file

Genes (42): KRAS, GPD1L, KCNJ8, FXN, GATAD1, GLA, LAMP2, KCNE3, KCNQ1, FHOD3, GJA5, LMNA, KCND3, FHL2, KCNJ2, HCN4, FKRP, LEFTY2, JPH2, KCNE1, LMOD3, KCNE5, KCNH2, KCNA5, GAA, GDF1, HAND1, HFE, JUP, FLNA, KCNE2, LDB3, ILK, LAMA4, KCNJ5, FKTN, GATA4, GATA5, HRAS, FLNC, GATA6, CRPPA
Column: Table1.DOCX-0-FHL1
Caption: Click here for additional data file

Genes (42): PKP2, NKX2-5, NF1, RAF1, RANGRF, PLN, MAP2K1, MYLK2, NRAS, MYBPC3, PSEN1, MYOM1, NEBL, LZTR1, MYL3, PDLIM3, MYOF, MYBPHL, NKX2-6, PRKAG2, PRDM16, MYH7, PLEC, MYPN, MIB1, MYL4, PLEKHM2, MYL2, PSEN2, MMP21, MAP2K2, NUP155, NEXN, MYH6, PPP1CB, NPPA, MRAS, MYOT, PPA2, PKD1L1, MYOZ2, PTPN11
Column: Table1.DOCX-0-LRRC10
Caption: Click here for additional data file

Genes (41): TMPO, SCN4B, TTN, SGCD, SPEG, RRAS, TCAP, TNNI3K, TBX20, TNNC1, SYNPO2L, SCN2B, SNTA1, SALL4, SCN1B, TRDN, SHOC2, RIT1, TRPM4, TNNT2, VCL, SDHA, SCNN1G, SYNM, TNNI3, RYR2, SYNE1, TTR, SLMAP, TPM1, SCN10A, TGFB3, TMEM43, SOS2, TECRL, TBX5, SCN3B, ZIC3, SOS1, SPRED1, SCN5A
Column: Table1.DOCX-0-RBM20
Caption: Click here for additional data file

Paper: PMC9044080
